Paper: PMC8350042
Gene lists read by software from the paper's tables and supplementary files (Rummagene). Names were converted to human gene symbols, whatever the organism studied; row order is not kept.

Column: DataSheet2.docx-0-Gene_name
Caption: Click here for additional data file
Genes (12): KRT10, CCL2, CXCL1, KRT6A, CXCL2, CXCL3, S100A8, IL17RA, KRT17, GAPDH, IL23A, KRT1
